Paper: PMC10104867
Gene lists read by software from the paper's tables and supplementary files (Rummagene). Names were converted to human gene symbols, whatever the organism studied; row order is not kept.

Column: 41598_2023_32520_MOESM2_ESM.xlsx-Foglio1-Unnamed_9
Caption: 130 proteins exclusively expressed in G0E and G1E, respectively (Fig. 2f and Supplementary Table **S1**)  Supplementary Information 2
Genes (210): BLOC1S2, YOD1, CRIP1, SNX2, PTPRC, NUP42, PPFIA2, LCN2, HMGCS2, ASPM, AIP, FNDC1, EPS15, GLS, ITIH4, UBAC1, S100A3, KRT10, MCM7, SPON1, MAP3K21, PRPH, SSH3, RHOG, STT3B, CTSS, CSE1L, PPIF, C9orf40, CTNNB1, DENR, SSR1, FDXR, GIMAP1, CD248, DPP7, LRRC36, ERAP1, MYH3, HDC, NEFM, FCGRT, SNTB1, AFDN, TRIM72, TGFBI, KRT31, TRPM6, CALCB, SNRPA1, ADD2, APOBEC2, PPBP, SPTAN1, UROD, BAZ2B, SGCE, SMS, NF1, SEPTIN5, TRA2A, MAP4K1, ALDH4A1, CA1, SPARC, TES, ARF6, ACAD8, LAD1, GMPS, ATP6V1B1, ITPKB, METAP2, CAPS, RPRD1B, SRRT, BFSP1, PRKRA, XPO1, MYL4, NAGA, MRAS, GGACT, CILP2, NDUFB11, CCDC152, ATP2B4, CDS2, OTOF, MYOM3, CTBS, CRYGS, CASQ1, NECAP2, CMYA5, EPRS1, PTPN11, MRE11, SBDS, SLC25A24, HIP1, CD34, ADSS2, TBCEL, HDDC3, ANXA6, CFHR5, ALDOA, LYPLA2, PKP1, PTPRA, RBM27, HSPE1-MOB4, HIP1R, DBT, SNX6, RANBP3, PPP1R12C, TPK1, PM20D1, AGRN, DNAJB2, GYPC, TNNC1, GCLC, BFSP2, XIRP2, PDP1, SYPL2, USP6NL, GLRX5, PLXNB2, NAXD, NIBAN1, CRISPLD2, SAA2, HBZ, TMBIM1, ACYP2, SRL, CCDC22, PCDHGA12, CCDC6, MIX23, NOL3, PSAT1, CRYGB, NUP62, G3BP1, ELANE, PRSS1, PDCD10, CFAP61, DIAPH1, CRYGA, HBE1, MSN, TMOD4, ITGA9, GFAP, XDH, FLOT2, PDLIM2, MYH14, SAA1, MCFD2, MRGPRF, SDHA, HBQ1, PKLR, FBP2, ATP1A4, PDPR, ZBED8L, H3C15, TPM3, RPS15A, CELA3A, EIF2B1, HLA-B, HTRA1, TTN, GSPT1, EVPL, NDUFS4, GCLM, C5orf46, CADM4, KLKB1, PI4K2B, MATN2, ORC3, CSRP3, EXT2, FAM3C, HOPX, CSPG4, BCKDHA, CDAN1, SNRPD2, MOGS, LTBP4, CHL1, RBM34, SUN1, PIH1D1, TIMM8B, UBLCP1, KRT13, KIF5C
